Source: Rummagene, which extracts columns of genes from supplementary tables. Genes are given as human symbols even where the study used another organism, and not in the table's order.

Genes (10): CMPK2, IFI44, APBB1IP, VCAN, MS4A4A, ALOX5, RSAD2, SP100, RIGI, SOCS3
Column: 41598_2024_72388_MOESM2_ESM.xls-Sheet1-Supplementary_Table_2_The_ten_genes_associated_with_MGS_of_AMD; 41598_2024_72388_MOESM2_ESM.xls-Sheet1-Unnamed_3

Genes (14): ALKBH5, FXR2, YTHDF1, VIM, PUM1, FXR1, FMR1, ZC3H14, KHSRP, YTHDF3, PABPC4, SERBP1, YTHDF2, DHX36
Column: 41598_2024_72388_MOESM3_ESM.xlsx-Sheet1-Supplementary_Table_3_The_14_proteins_assocaited_with_mRNA_stability_in_these_pull-down_proteins

Paper: PMC11455921
